Paper: PMC6151171
Source: Rummagene, which extracts columns of genes from supplementary tables. Genes are given as human symbols even where the study used another organism, and not in the table's order.

Column: NIHMS940732-supplement-Appendix.docx-5-Inheritance
Caption: For a list of additional members of the MedSeq Project, see **Appendix**
Genes (12): MYBPC3, TTN, FLNC, BAG3, ABCC9, MYH7, ACTN2, MYL2, PTPN11, RBM20, ILK, TNNI3

Column: NIHMS940732-supplement-Appendix.docx-6-Gene
Caption: For a list of additional members of the MedSeq Project, see **Appendix**
Genes (16): HFE, LHX4, APP, CHEK2, ANK2, EYA4, PPOX, RDH5, PDE11A, ELN, TNNT2, F5, SQSTM1, ARSL, KCNQ1, COL2A1

Column: NIHMS940732-supplement-Appendix.docx-7-Gene
Caption: For a list of additional members of the MedSeq Project, see **Appendix**
Genes (23): CRTAP, GJB2, ACOX1, USH2A, LTBP4, RAPSN, LAMA2, C2, VWF, HFE, TSHR, TCIRG1, HJV, PINK1, TCTN2, PHYH, SERPINA1, MYO7A, CFTR, HEXA, NPHS2, ADGRG1, TYRP1

Column: NIHMS940732-supplement-Appendix.docx-8-Carrier_findings_among_cardiology_patients_continued_1
Caption: For a list of additional members of the MedSeq Project, see **Appendix**
Genes (27): SGCG, FGF23, ADAMTSL4, GJB2, PAH, TYR, LIFR, ESCO2, TTC8, PROM1, HFE, SERPINA1, ABCB4, PRX, BBS2, SPINK5, LOXHD1, POLG, SLC35C1, LIPC, RAB3GAP2, AMT, CBS, TMCO1, MUTYH, MYH2, EYS

Column: NIHMS940732-supplement-Appendix.docx-9-Carrier_findings_among_cardiology_patients_continued_1
Caption: For a list of additional members of the MedSeq Project, see **Appendix**
Genes (21): ASPA, SLC52A2, HPS6, HFE, BTD, SLC26A4, DNAH11, AURKC, SLC12A3, IFT172, RXYLT1, ATP7B, TALDO1, LOXHD1, LIPA, TRDN, PRKN, MMAB, SERAC1, TREX1, SPG11

Column: NIHMS940732-supplement-Appendix.docx-10-Gene
Caption: For a list of additional members of the MedSeq Project, see **Appendix**
Genes (27): SPG7, SPATA7, MPO, DUOX2, ERCC5, HFE, CYP1B1, NLRP7, KHDC3L, RAB27A, WFS1, PYGL, SP110, COL7A1, MMACHC, BTD, CFTR, ABCA4, CNGA3, PFKM, BEST1, KCNQ1, CLRN1, CUBN, C2, ARSB, NAGA

Column: NIHMS940732-supplement-Appendix.docx-11-Carrier_findings_among_primary_care_patients_continued_1
Caption: For a list of additional members of the MedSeq Project, see **Appendix**
Genes (25): DNAH11, MPDZ, GNRHR, GJB2, FOXRED1, EIF2B2, CHRNE, CAPN3, BBS10, C8B, BTD, SERPINA1, COG4, SLC6A19, EYS, ANO5, USH2A, NEK8, SPG7, ITGB4, POLG, CYP1B1, GBE1, ALOX12B, HFE

Column: NIHMS940732-supplement-Appendix.docx-12-Carrier_findings_among_primary_care_patients_continued_1
Caption: For a list of additional members of the MedSeq Project, see **Appendix**
Genes (27): MMUT, SLC4A11, GJB2, MUTYH, PAH, TNXB, SGCG, SLC6A19, SERPINA1, CYP24A1, TG, UBR1, COL17A1, HFE, TCTN3, ACE, C6, TH, CYP21A2, CACNA2D4, PLCE1, MRAP, ABCC2, DBH, USH2A, PKHD1, FANCF

Column: NIHMS940732-supplement-Appendix.docx-13-Carrier_findings_among_primary_care_patients_continued_1
Caption: For a list of additional members of the MedSeq Project, see **Appendix**
Genes (25): FANCA, GYS1, CNGA3, MOCS2, SLC7A9, IL36RN, PAPSS2, CFTR, ABCA4, ASPA, NEK1, TTPA, GFPT1, RPGRIP1L, GJB2, IFNGR1, NEB, HFE, NDUFAF3, MRAP, HSD17B3, ABCC6, CPT2, C2, IDUA

Column: NIHMS940732-supplement-Appendix.docx-14-Carrier_findings_among_primary_care_patients_continued_1
Caption: For a list of additional members of the MedSeq Project, see **Appendix**
Genes (15): ABCA4, GNPTAB, KIF7, HFE, VWF, EDARADD, FLG, MUTYH, DHDDS, GRM6, HOGA1, DHCR7, SYNE1, USH2A, BLM

Column: NIHMS940732-supplement-Appendix.docx-20-Gene
Caption: For a list of additional members of the MedSeq Project, see **Appendix**
Genes (6): RDH5, ANK2, HFE, LHX4, CHEK2, COL2A1
